Source: Rummagene, which extracts columns of genes from supplementary tables. Genes are given as human symbols even where the study used another organism, and not in the table's order.

Genes (43): ADAMTSL2, ASPDH, ATOH8, B4GALT7, CALR, CANX, CPSF6, DEDD, E2F3, ENO3, F2RL3, FBLN1, FBXL6, GGCT, GMEB2, ILF3, INHBC, LINGO1, MCC, MS4A6A, NFYA, NUP205, PACS1, PLA2G6, PRKDC, PSME3, RNF216, RRP1, RRP7A, SH3BP5L, SKIC2, SLC22A12, SNRPA, SPTAN1, TBC1D13, TOMM40L, TONSL, TRAF2, ULK3, VARS1, VSIG4, WIZ, ZNF517
Column: Table3.DOCX-0-Symbol
Caption: Click here for additional data file

Genes (6): CPSF6, GAPDH, ILF3, NUP205, SNRPA, TOMM40L
Column: Table2.DOCX-0-Gene
Caption: Click here for additional data file

Paper: PMC10512943
